Paper: PMC4958634
Source: Rummagene, which extracts columns of genes from supplementary tables. Genes are given as human symbols even where the study used another organism, and not in the table's order.

Column: Table1.xlsx-Sheet1-Supplemental_Table_1_Differentially_expressed_genes_in_steer_spleen_LSMEANS_and_fold_changes_by_phenotypic_quadrant_are_presented
Caption: Analysis of the microarray data produced **1**  Click here for additional data file
Genes (671): A1BG AADACL3 AASS ABCA13 ABHD13 ABHD15 ABHD2 ABI1 ABRAXAS2 ACBD6 ACHE ADCY5 ADIG ADORA2A ADRA1B AEBP2 AFF4 AGBL5 AGFG1 AHSA1 ALDH1L2 ALKBH1 ALOX12B AMD1 AMIGO1 AMOTL2 AMPD1 ANKRD1 ANKRD13B ANKRD9 ANO6 AP1G2 APBB3 ARID5B ARMCX6 ARSK ASB7 ASCL2 ASXL2 ATF3 ATOH7 ATP2A1 ATP2A2 AZI2 BAG3 BCL2L15 BDKRB2 BIN3 BLOC1S5 BMP8B BMX BNIP1 BRSK2 BTF3L4 BTG3 BZW2 CA3 CABS1 CACNA1G CACYBP CALCA CALCR CASP1 CAV1 CBX8 CCBE1 CCDC117 CCDC121 CCDC17 CCR9 CD33 CD46 CDC123 CDC25A CDH5 CEBPA CELA2A CELF2 CEMIP2 CEP164 CEP78 CHAF1A CHCHD3 CHEK2 CHID1 CHN2 CHORDC1 CHST13 CIMAP1D CLCN6 CLDN15 CLDND2 CLK1 CLK4 CLVS2 CMTM5 CNKSR3 CNOT6L COG2 COG4 COL12A1 COL21A1 COL27A1 COMMD9 COMP COPS8 COQ10B CORT COX7A2 CPN1 CPOX CPT2 CREG2 CREM CRK CRLF3 CRNKL1 CRTC1 CRX CRYZL1 CSRNP1 CSTF2 CTLA4 CTTNBP2NL CX3CR1 CYP4A22 CYRIB CYTH4 DAB2 DBR1 DCAF10 DDIT3 DDX23 DDX3X DDX47 DEGS1 DHX32 DLGAP4 DLK2 DLX2 DNAAF1 DNAH1 DNAJA1 DNAJA4 DNAJB1 DNAJB4 DNAJC16 DNAJC5 DOHH DOP1B DPPA4 DPYSL4 DRC8 DUSP3 ECHDC2 EEPD1 EFCAB5 EFCAB6 EFNB3 EIF2B2 EIF4G2 ELFN1 ELL2 ELOVL5 ELP3 ENDOD1 ENTPD6 EPHB4 ERAP2 ERC1 ERMAP ESM1 EXOC3L1 EXOSC4 EXPH5 F2 F2RL1 F3 F5 FABP3 FAM117B FAM76A FAT2 FBXL14 FBXO25 FBXO36 FBXO45 FBXO9 FEZ1 FGA FGF11 FKBP15 FKBP4 FLRT1 FLRT3 FUBP1 FXN FYN GABRB1 GALE GALK1 GALNT4 GANC GBP6 GBP7 GEM GGACT GHRHR GINS3 GLP1R GNG8 GPATCH1 GPATCH8 GPR135 GPR176 GPR22 GPR65 GPRC5B GRK4 GSK3A GSTM1 GTF3A GTF3C6 GYG1 H2AC11 HABP2 HACD2 HACD4 HADHB HAUS1 HCFC1R1 HEMK2 HESX1 HMCN2 HNRNPH1 HOXB1 HOXD4 HPDL HPS5 HRH1 HRNR HSCB HSD11B2 HSP90AA1 HSPA4 HSPA6 HSPA8 HSPH1 HTR3C IFNAR1 IFRD1 IGDCC4 IGSF21 IHO1 IL20 IL5RA IMPA1 INHBB INSIG1 IP6K2 IQCF2 IRF2 IRGQ ISG20 ISOC1 ITGB4 ITGB6 IVNS1ABP JCHAIN KCNA10 KCNA6 KCND3 KCNH3 KCNIP2 KCNJ11 KCNJ5 KCNJ9 KCNK17 KCNMA1 KCNRG KDM3A KIF2C KLF3 KLHL10 KLHL2 KLHL25 KPNA1 KPNA5 KPNA7 KRT13 KRT222 KRTAP10-12 KRTAP10-2 LAG3 LATS2 LCAT LDHA LECT2 LEPR LHX6 LHX9 LIPK LMAN1 LMTK1 LNX2 LONP2 LPIN1 LPP LRFN2 LRFN5 LRIG3 LRRC14 LRRC42 LRRC4B LRRIQ3 LSM12 LTA LUC7L LUZP1 LYLDT1 LYSMD3 LYZL1 MADD MAFK MAMLD1 MAP2K4 MAPK15 MAPK4 MAPK8IP2 MAT2A MAX MCAT MCCC1 MCTP1 MEAF6 MED17 MIA MICAL2 MIP MIPEP MLST8 MMP2 MOB4 MORF4L2 MPC1 MRPL27 MRPL44 MRPS14 MRPS6 MRPS9 MRRF MRTFB MRTO4 MTERF3 MTHFD2 MTR MUSTN1 MYB MYCBPAP MYCN MYO15A MYO18B MYO19 MYOD1 N4BP2L1 NAA16 NAB1 NCF1 NDEL1 NDUFAF4 NEK7 NEMP2 NFATC4 NFIB NFU1 NFYC NGB NGLY1 NIPSNAP2 NKAPL NKX1-2 NLGN3 NME6 NPTN NR2E1 NR5A1 NSD3 NT5M NUDT15 NUFIP2 NUP37 NXPH2 OCA2 OOEP OSGIN1 P3H2 PA2G4 PACC1 PACSIN1 PAFAH2 PAGE4 PARP4 PCDH18 PCDHB2 PCF11 PCP2 PDCD6 PDP1 PEX11G PGC PGLYRP4 PGM3 PHACTR2 PHF1 PI15 PIK3AP1 PKP3 PLAUR PLCD1 PLEKHG3 PLIN2 PLPP2 PNN POLD3 POLR1B POLR3A POU6F2 PPAN-P2RY11 PPFIBP2 PPM1D PPM1K PPP1R14D PPP1R3F PPP3R2 PPY PRAF2 PRDM13 PREP PRICKLE1 PRKAR1B PRLHR PRM3 PRMT3 PRODH2 PRPF3 PRPF4 PRSS12 PSMB10 PSMC5 PSMD7 PTGS2 PTPN13 PTPRE PTRH1 QTRT2 RAB23 RAB3IL1 RAB5A RAB8A RABGEF1 RAD52 RAET1G RASSF9 RBFOX2 RBM18 RBMX RCAN2 RCL1 REL RET RFFL RFXAP RGS2 RNASE1 RNF17 RNF220 RNF34 RNF6 ROM1 ROR1 RPE65 RPS14 RPS6 RPUSD2 RRAGB RTKN RTN2 RWDD2A RYBP SAA4 SAAL1 SAFB SAMSN1 SCN4B SCNN1A SCUBE1 SCX SDHC SEC14L4 SECTM1 SELENOT SEMA4A SERPINC1 SETD7 SFN SGSM1 SH2D7 SH3GL3 SH3TC2 SHC2 SHD SIRT6 SKA3 SKAP1 SKP1 SLC12A8 SLC15A2 SLC16A3 SLC18A1 SLC1A1 SLC25A16 SLC25A24 SLC25A35 SLC25A4 SLC26A7 SLC27A6 SLC28A2 SLC29A2 SLC37A1 SLC43A1 SLC4A7 SLC5A3 SLC71A1 SLC7A4 SLC9A9 SLK SLURP1 SMAD4 SMG9 SNAI3 SNAP91 SP8 SPA17 SPATA18 SPATA3 SPEN SRRM4 ST13 STARD10 STAT4 STEAP2 STIP1 STK17A STK32C STK4 STOML1 SUCLA2 SUGT1 SURF6 SUSD4 SYNCRIP SYPL2 SYT11 SYT9 SYTL2 TACC3 TADA1 TAGLN3 TANC2 TARS1 TAS2R38 TBC1D1 TBKBP1 TBX21 TCF23 TCF7L2 TDP1 TEAD4 TFF3 TGIF2LX THG1L TICAM2 TIMM50 TIMP3 TIRAP TK2 TLCD5 TMED2 TMEM209 TMEM220 TMEM35A TMEM42 TMEM88 TMEM8B TMOD4 TMPRSS2 TMPRSS3 TNFRSF12A TNFRSF13B TNFRSF19 TNFRSF8 TNFSF8 TNRC6B TOMM6 TP53BP1 TP73 TPMT TPPP3 TRA2A TRA2B TRAF5 TRAF6 TRH TRIAP1 TRIM38 TRIM6 TRIM62 TRIML2 TRMT10B TRPS1 TSHZ2 TSLP TXNL4B TYRO3 UBA2 UBE2N UBE2Q1 UBE3D UBTF UNC13A UPP1 UPRT USP30 USPL1 VPS25 VPS37B VPS72 WHAMM WNK1 XK XPNPEP1 XPNPEP3 XPO4 XRN2 YBX3 YRDC YTHDF2 ZBTB35 ZBTB37 ZC3HAV1 ZDHHC24 ZFP36L2 ZFP57 ZFTRAF1 ZMAT1 ZNF227 ZNF275 ZNF317 ZNF32 ZNF34 ZNF410 ZNF418 ZNF444 ZNF618 ZNF667 ZNF696 ZNF775 ZPLD1 ZSCAN21 ZSWIM4 ZSWIM7
